Source: Rummagene, which extracts columns of genes from supplementary tables. Genes are given as human symbols even where the study used another organism, and not in the table's order.

Genes (24): CNOT10 DGCR8 CNOT9 CNOT3 PAN3 FBXW7 CNOT7 RAN XPO5 DROSHA CNOT6 MAEL PRMT5 DDX6 DDX20 CNOT2 PABPC1 PIWIL1 DDX42 DDX5 PAN2 DCP2 TARBP2 CNOT1
Column: peerj-04-1763-s006.xlsx-Mg-Unnamed_1
Caption: the core components of miRNA biogenesis were expressed at levels below 0.5% of El1α (**File S6**)  Digital Expression values of the miRNA biogenesis genesDigital Expression values of the miRNA biogenesis genes measured by RNA-seq analysis for Mg and Cg (expressed as percentage of El1a)  Click here for additional data file

Genes (23): CNOT7 DROSHA CNOT6 TARBP2 CNOT10 DDX20 TNRC6A CNOT9 XPO5 PRMT5 PAN2 DGCR8 CNOT2 FBXW7 EIF4A2 DDX5 PAN3 DDX42 CNOT1 PABPC1 DDX6 RAN CNOT3
Column: peerj-04-1763-s006.xlsx-Cg-Unnamed_1

Paper: PMC4793324
